Paper: PMC12505656
Gene lists read by software from the paper's tables and supplementary files (Rummagene). Names were converted to human gene symbols, whatever the organism studied; row order is not kept.

Column: 12991_2025_601_MOESM1_ESM.xlsx-Table_6-Unnamed_5
Genes (10): ADAMTS7, BARHL2, CHRNA2, CHRNA5, EPHX2, FRMD5, KDM4A, L3MBTL1, MYO16, NOS1

Column: 12991_2025_601_MOESM1_ESM.xlsx-Table_8-Unnamed_5
Genes (6): BARHL2, CHRNA5, FRMD5, MAP2K5, PTK2B, ZNRF3
